Paper: PMC9896025
Source: Rummagene, which extracts columns of genes from supplementary tables. Genes are given as human symbols even where the study used another organism, and not in the table's order.

Column: can-22-1016_supplementary_data_suppst1-st6.xlsx-Supplemental_Table_3-Supplementary_Table_3_Differential_expressed_genes_after_ENZ_treatment_in_MCF7_cells; can-22-1016_supplementary_data_suppst1-st6.xlsx-Supplemental_Table_3-Unnamed_1
Caption: Table S1-6  Click here for additional data file
Genes (163): ABCA4, ABCC9, ACRBP, ADAM2, ADM2, AFF2, ALDH1A3, ANKRD35, ANXA1, AREG, ARL14, ASCL1, ATF3, AUTS2, BEST1, BLNK, BMP5, BNIPL, C9orf152, CAPN12, CASS4, CAV1, CCDC33, CD22, CD36, CDH18, CEACAM5, CEACAM6, CEACAM7, CHAC1, CHRD, CIB3, CLIC3, COL4A4, COL4A6, CP, CPAMD8, CRISP3, CXXC4, CYP26B1, CYP4B1, DAB2, DHRS3, DIRAS2, DRD1, ENTPD8, ETV4, EVX1, FOLR1, GALNT5, GDF15, GJB2, GPER1, GRAMD1C, H2AC13, H2BC26, H3C10, HCK, HMGCLL1, HNF4G, HOPX, HOXA1, HOXB1, HOXB2, HOXB3, HOXB6, HOXB9, HTR1F, ITGAM, ITPRID1, KCNJ13, KCNJ8, KCP, KDR, KLHL4, KLK11, KRT4, LAMB3, LCN2, LGI1, LIF, LIMS2, LONRF3, LRFN1, LUM, LY6G6C, MAFB, MALL, MALRD1, MFSD2A, MME, MMP16, MN1, MPV17L, MSMB, NIM1K, NKX3-2, NPY1R, NRK, OLFML3, P2RX7, PCDH19, PCDH9, PCDHGA5, PCP4, PHGDH, PKHD1L1, PKP1, PLEKHG4B, PLXNA4, POU2F3, PPP1R1C, PRG4, PSORS1C1, PTGES, PTPRH, PTPRQ, PYGM, RAMP3, REG4, RELB, RNASE1, RORC, RUNX1T1, S100A9, SCARA5, SCIN, SELENBP1, SELL, SERPINA3, SERPINA5, SGCG, SH3TC2, SLC4A10, SLC7A11, SLC7A5, SLC9A4, SMPD3, SNAI1, SPMIP5, SPRY4, SPTLC3, ST8SIA4, STEAP4, STK39, STON1, STRA6, SYNDIG1, SYNE1, TENM3, TFPI2, TGFBI, TGM2, TMPRSS4, TMT1A, TNFRSF11B, TNFRSF19, TNFSF10, TOR4A, TRIM31, UGT2B15, UPK1A, XG

Column: can-22-1016_supplementary_data_suppst1-st6.xlsx-Supplemental_Table_6-Supplementary_Table_6_Oncogenic_signature_gene_sets_of_ENZ_regulated_genes_in_AR_low_and_AR_high_MCF7_cells
Caption: Table S1-6  Click here for additional data file
Genes (9): ATM, BRCA1, CCND1, CTNNB1, HOXA9, MYC, PRKCA, RBBP8, VEGFA
